Paper: PMC12279514
Gene lists read by software from the paper's tables and supplementary files (Rummagene). Names were converted to human gene symbols, whatever the organism studied; row order is not kept.

Column: Table_1.docx-0-Gene_name
Genes (7): ACTB CCL20 CXCL10 NFKB1 NFKBIA PTGS2 TNFAIP3

Column: Table_2.docx-0-Gene_name
Genes (52): ARAF ATF2 ATF4 CASP3 CDC25B CDC42 CHUK DDIT3 DUSP1 ECSIT ELK1 ELK4 FOS GADD45B HSPA6 HSPB1 IRAK1 IRAK4 JUN JUND MAP2K2 MAP2K4 MAP3K1 MAP3K11 MAP3K14 MAP3K2 MAP3K4 MAP3K5 MAP3K7 MAPK11 MAPK7 MAPK8 MAPKAPK3 MKNK2 MYC NF1 NFATC3 NLK NR4A1 PLA2G4A PRKACB RAC3 RASA1 RASA2 RASGRF2 RELA RPS6KA3 RPS6KA4 SRF TAB1 TAOK3 TRAF2

Column: Table_3.docx-0-Gene_name
Genes (61): ARRB2 ATF4 CASP3 CDC25B CHUK CRK DDIT3 DUSP1 DUSP4 ECSIT ELK1 ELK4 EREG FOS GADD45B GNG12 HRAS HSPA2 HSPA6 HSPB1 IL1R1 IRAK4 JUN JUND MAP2K2 MAP3K1 MAP3K11 MAP3K4 MAP3K5 MAP3K7 MAP4K2 MAP4K3 MAPK3 MAPK7 MAPK8 MAPKAPK3 MECOM MET MKNK2 MYC NF1 NFATC3 NFKB1 NFKB2 NR4A1 PLA2G4A PPP3CA PRKACB RAC3 RAPGEF2 RASA1 RASGRF2 RPS6KA3 SOS1 SRF STK4 TAOK1 TGFB2 TGFBR1 TNFRSF1A TRADD
